Source: Rummagene, which extracts columns of genes from supplementary tables. Genes are given as human symbols even where the study used another organism, and not in the table's order.

Genes (10): MYBPC1 MYH7 MYH7B MYL2 MYL3 MYO1C TNNC1 TNNI1 TNNT1 TPM3
Column: v1.xml-Table_2-Gene_Symbol

Genes (106): ABCA3 ACOT7 ACTG2 ADRM1 ANAPC2 ATP1B1 ATP6V0A1 B4GALT2 BAG3 BHLHE40 BMP10 CACNA1G CAPZB CBFB CDT1 CEBPB CHRM4 CKB COQ8A CREB3L1 DACH1 DCTN4 DDR2 ELK4 EMILIN3 EPHB3 ETV5 FBP1 FBXW4 FGD3 FGF13 FGFR3 FHL2 FOXC2 FOXRED1 GALE GALNS GALNT5 GALT GCAT GCK GOT2 GPD2 GPI GPR88 GRHPR GRK6 GSS HES1 HGS HINFP HIP1 HMGCL HOXA10 ID1 ID2 IFRD1 IPO13 ITGB3 LAMTOR3 LIPT1 LPCAT1 MCL1 MED16 MGP MITF MYL2 MYL3 MYL4 NCAM1 NDOR1 NOX4 PFKL PFKM PI4K2A PIP5K1C PITPNC1 PKM PML PPP2R2B PRKAB2 PYGL RAP2A RERG RHOC RRM2B SARDH SCAMP4 SLC1A6 SLC37A2 SMARCD1 SMARCE1 SNRNP200 SOX8 SYNC TLN1 TMC6 TNFRSF6B TNNC2 TNNT3 TPI1 TPM1 TPM3 TUFT1 UROD XPO5
Column: v1.xml-Table_3-Gene_Symbol

Genes (135): AACS AGA AGPS AGTR1 ALDH1L2 AMPD3 API5 ARFGEF2 ARHGAP21 ARID1B ARSJ ASCC3 ATP6AP1 ATRX BAZ1A BBS5 BCLAF1 BFAR BHMT BIN1 BRD1 BRMS1L CAMK2G CASK CAST CCAR1 CCN4 CCND1 CD164 CDH2 CDO1 CENPN CKAP4 COL1A2 COLEC12 CPT1A CYB5A DDX21 DMD EBF1 EML4 EMX2 EPHA3 EPHB1 ERBIN EYA4 EZH2 FHL5 FN1 FOXO1 FOXO3 GALC GDAP2 GFPT2 GNPDA2 GNPTAB GPD1L GRM7 GSPT1 GSTT1 HOXA7 HOXD8 IDE IDI1 IL1R1 INPP5F ITGA1 ITGA6 JAZF1 KPNA3 LHX9 LTBP1 MAPK9 ME1 MEIS2 MEOX2 MYO1B MYOM3 NEXN NFATC3 NFIB OPTN PDE3A PDGFD PGM5 PIK3C2A PIK3CA PITX1 PKIA PLCD1 PPARA PPARG PRKD3 R3HDM1 RAB8B RAI14 RARB RBP7 RCAN1 RGS9BP RREB1 SCFD1 SCP2 SDC1 SGSM2 SLC22A16 SLC25A36 SLC30A1 SLC45A4 SMARCA1 SMARCA5 SMARCD3 SNX2 SOD2 SOD3 SP3 SPIN1 SRP54 STX16 SYTL2 TBPL1 TFDP1 THBS2 TIMP4 TJP1 TMED5 TMOD3 TOB1 TSHZ3 TTC8 TUBB YAF2 ZEB1 ZFHX4 ZMYND11
Column: v1.xml-Table_4-Gene_Symbol

Genes (72): ADCYAP1R1 AFAP1 ALCAM ANKK1 ARHGAP12 ASPH ATP2B1 B4GALT6 BMPR1A BRD8 BTF3 CCNF CDKN2C CKS2 COLGALT2 COMT CTXN1 DCTN4 DHFR DKK3 DYNLL2 E2F1 EDN1 EGR1 EOGT EPHB3 FBLN2 FGF13 FGFR3 FLT1 FOXP1 FRZB GDF10 GFRA1 GINS1 HEXB HMGCR HOXA11 IL1R1 ITGB3 ITPR3 KCNK1 KIF26A KNTC1 KREMEN1 LPAR4 MAN1A1 MAP4 MRAS NAA50 NADK PCMT1 PITX2 PMPCB PTPN2 RASL11B RGS3 ROR1 RPS6KA1 SENP8 SLC39A10 SNAI1 SNX30 SOCS1 ST3GAL1 ST8SIA2 SUZ12 TCF12 TMX3 TNNT2 VLDLR ZBTB41
Column: v1.xml-Table_5-Gene_Symbol

Genes (100): ACTA1 ACTN2 ATP6V0D1 ATP6V1G1 CAMK2D CARS1 CCNG2 CDC42 CDO1 CXCL14 CXCL8 CYB5A DCN DGKH DKK1 DPYD DPYSL3 DUSP1 DUSP5 EBF1 EMX2 EPHA3 EYA2 EYA4 FABP4 FAP FBLN5 FECH FGF3 FGF4 FOXO1 FOXP2 FUT8 GALNT18 GFPT2 GSTK1 GSTT1 GTPBP4 HAS2 HEY2 HOXD8 ID4 IGF2R IGFBP2 IGFBP5 IL6 ITGA1 KLF3 KRT75 LAMA2 LCLAT1 LHX9 LSP1 LTBP1 MAN2C1 MAP1LC3C MAPK13 ME1 MEOX2 MOXD1 MTRR MYH6 MYL3 MYOM2 NEFM NFE2L2 NFIB NRG1 NXT2 ORMDL1 PAPSS1 PDE3A PDGFD PGM5 PLK2 PLPP3 PPARA PPP2R3A PRRX1 RBP4 RBP7 RELN RHOJ SDC2 SH3BGR SHROOM3 SMARCA1 SOD2 SOD3 SOX4 SULT1B1 TGFB3 THBS2 TNC TNNC2 TNNI1 UPP1 VEGFC WNT9A ZIC1
Column: v1.xml-Table_6-Gene_Symbol

Genes (15): CCNDBP1 CTSD DCTN4 DKK3 EPHB3 FBLN2 FGF13 FGFR3 FZD2 GALNT5 GPD2 ITGB3 MGP PODXL SMTN
Column: v1.xml-Table_7-Gene_Symbol

Genes (74): ANKRD1 ANXA1 ARVCF BIN1 CAMSAP2 CARS1 CASK CCNG2 CDC42EP3 CDO1 COLEC12 CRISPLD1 CRISPLD2 CYB5A DENND2A DMD EBF1 ECM2 EMX2 EPHA3 EYA2 EYA4 FAP FMN1 FOXO1 GFPT2 GSTT1 HAS2 HOXD8 HTRA3 ITGA1 ITSN1 LHX9 LTBP1 MAP3K20 ME1 MEOX2 MID1 MTRF1 MYCBP2 MYO10 MYOM3 NFIB PDE3A PDGFD PGM5 PLK2 POSTN PPARA PPP3CA PRRX1 PRSS35 PTGFR PXDN RARB RBP7 RDH10 RGS9BP RHOJ SCP2 SHROOM3 SMARCA1 SOD2 SOD3 SPARC SYTL2 THBS2 TIMP4 TSHZ2 TSHZ3 UPP1 WNT9A WTIP YAF2
Column: v1.xml-Table_8-Gene_Symbol

Paper: PMC3763492
